Gene lists read by software from the paper's tables and supplementary files (Rummagene). Names were converted to human gene symbols, whatever the organism studied; row order is not kept.

Genes (8): EGFR, FAIM, GMPPB, GPX1, LIME1, POGLUT3, RHBDF1, SCFD1
Column: js9-111-8159.nxml-Table_1-Gene_symbol; js9-111-8159.nxml-Table_2-Gene_symbol; js9-111-8159.nxml-Table_3-Gene

Paper: PMC12626534
